Paper: PMC9482259
Source: Rummagene, which extracts columns of genes from supplementary tables. Genes are given as human symbols even where the study used another organism, and not in the table's order.

Column: 12863_2022_1086_MOESM1_ESM.xlsx-Table_S1-Unnamed_2
Caption: DTPs of RGZ were retrieved from STITCH, yielding **1**  Additional file 1: Supplementary Table 1. Direct target proteins (DTPs) and indirect target proteins (ITPs) of RGZ were analyzed using STITCH and STRING. Supplementary Table 2. Breast cancer angiogenesis regulatory genes. Supplementary Table 3. Targets of RGZ against breast cancer (BC) angiogenesis. Supplementary Table 4. MethSurv prognostic value of a single CpG from the FABP4, ADIPOQ, PPARG, PPARGC1A, CD36, and CREBBP in breast cancer
Genes (11): ADIPOQ CEBPB CREBBP EP300 FABP4 LEP NCOA1 NCOA2 PPARG PPARGC1A RXRA

Column: 12863_2022_1086_MOESM1_ESM.xlsx-Table_S1-Unnamed_3
Genes (11): ACADM ACOX1 CPT1A DUT FABP1 HMGCS2 NCOA1 NCOR1 NCOR2 PPARA PPARGC1A

Column: 12863_2022_1086_MOESM1_ESM.xlsx-Table_S1-Unnamed_4
Genes (11): APOB CD14 CD36 DGAT1 FABP1 FABP4 FYN PPARA PPARG SLC27A2 TLR4

Column: 12863_2022_1086_MOESM1_ESM.xlsx-Table_S1-Unnamed_5
Genes (11): CREBBP MED1 NCOA1 NCOA2 NCOR1 NCOR2 NR1H4 PPARG RARA RXRA THRB

Column: 12863_2022_1086_MOESM1_ESM.xlsx-Table_S1-Unnamed_6
Genes (11): ADIPOQ ADIPOR1 ADIPOR2 CEBPA CRP FABP4 INS LEP MLXIPL PPARG PPARGC1A

Column: 12863_2022_1086_MOESM1_ESM.xlsx-Table_S1-Unnamed_7
Genes (11): ACLY CS ENO1 ENO3 INS MDH1 MDH2 PC PCK2 PKLR PKM

Column: 12863_2022_1086_MOESM1_ESM.xlsx-Table_S1-Unnamed_8
Genes (11): ADIPOQ INS LEP PPARA PPARG SIRT1 SLC25A14 SLC25A27 UCP1 UCP2 UCP3

Column: 12863_2022_1086_MOESM1_ESM.xlsx-Table_S1-Unnamed_9
Genes (11): ADIPOQ ARG1 CAP1 CHI3L1 ELANE HP LCN2 LEP MPO RETN RNASE3

Column: 12863_2022_1086_MOESM1_ESM.xlsx-Table_S1-Unnamed_10
Genes (11): ASPSCR1 INS LNPEP MYO1C PPARG PPARGC1A SLC2A4 STX4 STXBP3 TBC1D4 VAMP2

Column: 12863_2022_1086_MOESM1_ESM.xlsx-Table_S1-Unnamed_11
Genes (11): CRP GCG INS IRS1 JAK2 LEP LEPR PPARG PTPN1 SOCS3 STAT3

Column: 12863_2022_1086_MOESM1_ESM.xlsx-Table_S2-Unnamed_6
Genes (1070): AAMP ABCA1 ABCC4 ABCG1 ABCG2 ABL1 ACE ACE2 ACHE ACKR1 ACKR3 ACTA2 ACVR1 ADAM10 ADAM12 ADAM15 ADAM17 ADAM33 ADAM8 ADAM9 ADAMTS1 ADAMTS4 ADAMTS9 ADGRB1 ADGRE2 ADGRE5 ADIPOQ ADM ADORA2B ADORA3 ADRB2 AFDN AGER AGK AGO1 AGO2 AGR2 AGT AGTR1 AGTR2 AHR AIF1 AIRE AKAP12 AKIP1 AKT1 AKT2 AKT3 ALDH2 ALKBH3 ALOX12 ALOX15 ALOX5 AMOT AMOTL1 ANG ANGPT1 ANGPT2 ANGPTL2 ANGPTL4 ANPEP ANTXR1 ANTXR2 ANXA1 ANXA2 ANXA3 APEX1 APLN APOA1 APOB APOD APOE APOH APP AQP1 AQP5 AR AREG ARF6 ARFGEF1 ARL6IP5 ARNT ARRB1 ASAP1 ATAD2 ATF2 ATF4 ATG7 ATOX1 ATP2B4 ATP7A AXL B2M B4GALNT1 BACH1 BCAR1 BCAS3 BCL2 BCL2L1 BCL2L11 BCL9 BDNF BECN1 BIRC5 BMI1 BMP10 BMP2 BMP4 BMP6 BMP7 BMPR1A BMPR2 BMX BRAF BRCA1 BRD7 BRF1 BRMS1 BSG BTG1 C1GALT1 C3 C3AR1 C5AR1 CA9 CADM1 CALCA CALR CAMP CAPN2 CARD10 CASP3 CASP8 CAST CAV1 CBL CBX4 CCBE1 CCDC88A CCL14 CCL18 CCL19 CCL2 CCL20 CCL21 CCL22 CCL28 CCL3 CCL5 CCN1 CCN2 CCN3 CCN4 CCN6 CCND1 CCND3 CCR10 CCR2 CCR6 CD14 CD151 CD163 CD24 CD248 CD274 CD276 CD34 CD36 CD3G CD40 CD40LG CD44 CD55 CD63 CD74 CD82 CDC42 CDH1 CDH11 CDH13 CDH2 CDH5 CDK1 CDK2AP1 CDK5 CDK6 CDK8 CDKN1A CDKN2A CEACAM1 CEACAM6 CEBPB CEMIP2 CFL1 CGB3 CHI3L1 CHRDL1 CHUK CIB1 CIP2A CITED2 CKS1B CLDN1 CLDN10 CLDN5 CLOCK CLU CNMD CNOT2 COL18A1 COL1A1 COL4A1 COL4A2 COL5A1 CPEB1 CPEB4 CREB1 CREB3L1 CREBBP CRIP2 CRP CRYAB CSF1 CSF2 CSF3 CSK CSNK2A1 CSPG4 CTBP1 CTH CTHRC1 CTLA4 CTNNB1 CTSB CTSD CTSH CTSL CTSS CTTN CUL1 CUL3 CX3CL1 CXCL1 CXCL10 CXCL12 CXCL13 CXCL14 CXCL17 CXCL2 CXCL5 CXCL8 CXCR1 CXCR2 CXCR3 CXCR4 CYBB CYP1B1 CYP2C9 CYP4Z1 DAB2IP DAND5 DAPK1 DCN DDAH1 DDR1 DDR2 DEK DEPDC1 DICER1 DIRAS3 DKK1 DKK2 DKK3 DLC1 DLL1 DLL4 DLX4 DMBT1 DMP1 DNM2 DOCK1 DOT1L DPP4 DUSP1 DUSP2 E2F1 E2F2 E2F7 E2F8 EBAG9 ECM1 EDIL3 EDN1 EDNRA EDNRB EEF2K EFEMP1 EFNB2 EGF EGFL6 EGFL7 EGFR EGLN1 EGLN3 EGR1 EIF2AK3 EIF3E EIF4E EIF4EBP1 EIF5A2 ELAVL1 ELK3 ELMO1 EMILIN2 ENAH ENG ENPP2 EP300 EPAS1 EPCAM EPGN EPHA1 EPHA2 EPHA3 EPHB1 EPHB2 EPHB4 EPO EPOR EPX ERBB2 EREG ERN1 ERO1A ESR1 ESR2 ESRRA ETS1 ETS2 ETV1 ETV4 ETV5 ETV6 EWSR1 EYA1 EZH2 EZR F11R F2 F2R F2RL1 F3 F7 FABP4 FABP5 FAP FAS FASLG FASN FBLN1 FBXW7 FERMT3 FGD5 FGF1 FGF10 FGF18 FGF2 FGF21 FGF8 FGFBP1 FGFR1 FGFR2 FGFR3 FKBP4 FKBPL FLI1 FLNA FLT1 FLT4 FMR1 FN1 FOLH1 FOS FOSL1 FOXC1 FOXC2 FOXD3 FOXF1 FOXJ2 FOXK1 FOXM1 FOXO1 FOXO3 FOXP3 FOXR2 FPR1 FSCN1 FSHR FST FSTL1 FSTL3 FURIN FUT1 FUT3 FZD5 FZD7 FZD8 GAB1 GAB2 GABARAPL1 GADD45A GAPDH GAS6 GATA2 GATA4 GATA6 GBX2 GC GDF15 GDF2 GDNF GFPT1 GH1 GHR GHRL GHSR GIPC1 GIT1 GJB2 GLCE GLI1 GLO1 GLUL GNA13 GOLPH3 GPER1 GPI GPLD1 GPNMB GPR55 GPSM2 GPX1 GREM1 GRK2 GRN GRPR GSK3B GSTM1 GSTT1 H2AX HABP2 HBEGF HDAC1 HDAC3 HDAC4 HDAC5 HDAC9 HDC HDGF HES1 HGF HIF1A HIPK1 HIPK2 HK2 HLA-G HMGA1 HMGA2 HMGB1 HMOX1 HNRNPK HOXA5 HOXB13 HOXB3 HOXB7 HOXB9 HOXD3 HPSE HPSE2 HRAS HRG HRH1 HRNR HSP90AA1 HSP90AB1 HSPA5 HSPA9 HSPB1 HSPG2 HTATIP2 HTRA1 HYAL1 IBSP ICAM1 ID1 ID2 ID3 ID4 IDH1 IFNB1 IFNG IGF1 IGF1R IGF2 IGF2BP3 IGFBP1 IGFBP2 IGFBP3 IGFBP4 IGFBP5 IGFBP7 IL10 IL11 IL12A IL12B IL15 IL17A IL17F IL17RD IL18 IL19 IL1A IL1B IL1R1 IL2 IL20 IL27 IL3 IL33 IL33R IL4 IL6 IL6R IL9 ILK ING1 ING4 INHA INS INSR IQGAP1 IQSEC1 IRS1 ISL1 ITGA1 ITGA2 ITGA3 ITGA4 ITGA5 ITGA6 ITGA9 ITGAV ITGAX ITGB1 ITGB2 ITGB3 ITGB4 JAG1 JAK1 JAK2 JMJD6 JUN JUNB JUP KCNK5 KDM1A KDM2A KDM3B KDM5A KDR KIT KITLG KL KLF4 KLF5 KLF6 KLF8 KLK14 KLK3 KLK4 KLK5 KLRK1 KRAS KRT1 KRT17 KRT18 KRT19 L1CAM LACTB LAMA3 LAMTOR5 LAPTM4B LATS1 LATS2 LCN2 LEF1 LEP LEPR LGALS1 LGALS3 LGALS3BP LGALS8 LGALS9 LGMN LGR5 LIFR LIMA1 LIMK1 LIMK2 LMO2 LOX LOXL2 LPAR1 LPIN1 LRG1 LRP1 LRP5 LRP6 LTA LTB4R2 LTO1 LYVE1 MACC1 MAGEC2 MAGED1 MAP2K3 MAP2K5 MAP3K14 MAP3K2 MAP3K5 MAP3K7 MAP4K4 MAPK1 MAPK14 MAPK3 MAPK7 MAPK8 MAPK9 MAPT MAS1 MCAM MDK MDM2 MECP2 MED1 MED28 MEIS1 MEST MET MFGE8 MGAT5 MGP MICAL2 MIF MINAR1 MKI67 MME MMP1 MMP10 MMP11 MMP13 MMP14 MMP2 MMP26 MMP3 MMP7 MMP8 MMP9 MORC2 MPO MSI1 MSN MTA1 MTDH MTOR MUC1 MUC4 MYB MYC MYH9 MYOF NAA10 NAMPT NCOA1 NCOA3 NDRG1 NDRG2 NDUFA13 NECTIN4 NEK2 NES NET1 NF1 NF2 NFAT5 NFATC1 NFATC2 NFE2L2 NFKB1 NFKB2 NFYA NGF NGFR NLRX1 NME1 NOD1 NODAL NOS2 NOS3 NOTCH1 NOTCH3 NOTCH4 NOX5 NPPB NR1H2 NR2E1 NR3C1 NR4A1 NRARP NRG1 NRG2 NRP1 NRP2 NT5E NTN1 NTN4 NTRK1 NTRK2 NTS NUCLEOLIN NUS1 OLIG2 OLR1 ONECUT2 ORAI1 OSM P2RX7 P4HA2 PAEP PAK1 PAK4 PARK7 PARVA PCGF2 PCNA PDCD4 PDCD6 PDCD6IP PDGFA PDGFB PDGFC PDGFRA PDGFRB PDHA1 PDK1 PDPK1 PDPN PDZK1 PEBP1 PFKFB3 PGF PGK1 PGR PHB1 PIK3CA PIK3CG PIK3R2 PIK3R3 PIN1 PINX1 PIWIL1 PKD1 PKM PLA2G10 PLA2G4A PLA2G6 PLAU PLAUR PLCD1 PLCE1 PLCG1 PLD1 PLD2 PLG PLXNB1 PML POFUT1 POSTN POU1F1 POU5F1 PPARA PPARD PPARG PPARGC1A PPARGC1B PPIA PPIB PPP1R1B PPP2CA PPP3CA PRCP PRDX1 PRKAA1 PRKAA2 PRKACA PRKCA PRKCB PRKCD PRKD1 PRKD2 PRL PRNP PROM1 PROX1 PSME3 PTCH1 PTEN PTGER2 PTGER3 PTGER4 PTGS2 PTHLH PTK2 PTK2B PTK7 PTN PTP4A3 PTPN1 PTPN14 PTPN23 PTPN3 PTPRB PTPRJ PTPRK PTPRM PTTG1 PTX3 PXN RAB5A RAB7A RAC1 RACK1 RAD50 RAF1 RAPGEF3 RARRES1 RASA1 RASAL2 RASGRP3 RB1 RBMS3 RECK REG1A RELA RELB RET RETN RGCC RGMA RHOA RHOB RHOC RICTOR RNF213 ROBO1 ROCK1 ROCK2 RORA RPS6KB1 RRAS RRM2 RSPO3 RUNX1 RUNX2 RUNX3 S100A16 S100A4 S100A6 S100A7 S100A9 S1PR1 S1PR2 S1PR3 SAA1 SALL1 SASH1 SCAMP1 SCARB1 SCUBE1 SCUBE2 SDC1 SDC4 SDCBP SEMA3A SEMA3F SEMA4A SEMA4C SEMA4D SENP1 SEPTIN9 SERPINA4 SERPINB5 SERPINE1 SERPINF1 SETD2 SETD7 SFRP1 SFRP2 SGK3 SHC1 SHH SIRT1 SIRT2 SIRT6 SIX1 SKI SLC12A6 SLC16A1 SLC2A1 SLC2A3 SLC7A11 SLC9A1 SLIT2 SLIT3 SMAD3 SMAD4 SMARCA4 SNAI2 SND1 SOCS1 SOCS3 SOD1 SOD2 SOX17 SOX18 SP1 SPAG9 SPARC SPHK1 SPHK2 SPP1 SPRY1 SQSTM1 SRC SRCIN1 SREBF1 SRF SRPK1 ST8SIA1 STAB1 STARD13 STAT1 STAT3 STAT5B STC1 STIM1 STK11 STK4 STUB1 SULF1 SULF2 SYK TAC1 TACR1 TACSTD2 TBK1 TBX21 TBXA2R TEAD1 TEAD4 TEK TERT TFAM TFF1 TFF3 TFPI2 TGFA TGFB1 TGFB2 TGFBI TGFBR1 TGFBR2 TGFBR3 TGM2 THBS1 THBS4 THY1 TIE1 TIMP1 TIMP2 TIMP3 TIPE2 TJP1 TK1 TLN1 TLR2 TLR3 TLR4 TLR6 TLR9 TMEM8B TMSB4X TNC TNF TNFAIP2 TNFAIP3 TNFRSF11B TNFRSF12A TNFRSF1B TNFRSF25 TNFSF10 TNFSF11 TNFSF12 TP53 TP53BP1 TP63 TP73 TPCN2 TPSAB1 TPX2 TRAF6 TRIB3 TRPC6 TRPM2 TRPS1 TRPV1 TSC2 TSLP TSPAN8 TUG1 TWIST1 TXN TXNIP TXNRD1 UCHL1 UHRF1 USP11 USP28 VANGL1 VASH1 VASH2 VASN VAV2 VAV3 VCAM1 VCAN VCL VEGFA VEGFC VEGFD VHL VIM VTN VWF WARS1 WIF1 WNT1 WNT5A WT1 WWOX WWTR1 XBP1 XIAP XRCC1 YAP1 YWHAZ ZEB1 ZFP36 ZMYND10 ZNF304

Column: 12863_2022_1086_MOESM1_ESM.xlsx-Table_S3-Unnamed_2
Genes (29): ADIPOQ APOB CD14 CD36 CEBPB CHI3L1 CREBBP CRP EP300 FABP4 INS IRS1 JAK2 LCN2 LEP LEPR MED1 MPO NCOA1 PKM PPARA PPARG PPARGC1A PTPN1 RETN SIRT1 SOCS3 STAT3 TLR4

Column: 12863_2022_Article_1086.nxml--Protein_Symbol
Caption: PPI network analysis using STRING version **1**  Top 10 network string interactions ranked using the Degree methodINSADIPOQLEPPPARGSTAT3PPARGC1ACREBBPEP300NCOA1CD36
Genes (10): ADIPOQ CD36 CREBBP EP300 INS LEP NCOA1 PPARG PPARGC1A STAT3
